Paper: PMC6056715
Gene lists read by software from the paper's tables and supplementary files (Rummagene). Names were converted to human gene symbols, whatever the organism studied; row order is not kept.

Column: ebc-62-ebc20170104.nxml--Gene
Caption: different severe human disorders, highlighting the physiological role of mitochondrial dynamics in cell homoeostasis (**Table 1**)  Clinical syndromes due to mutations in genes encoding fission and fusion machinery componentsMFN2ARADOPA1MSTO1DNM1LMFFMIEF2DNM2SLC25A46GDAP1AR/ADINF2
Genes (11): GDAP1, MSTO1, MFF, DNM2, MIEF2, SLC25A46, INF2, DNM1L, AR, OPA1, MFN2
